Paper: PMC11297937
Gene lists read by software from the paper's tables and supplementary files (Rummagene). Names were converted to human gene symbols, whatever the organism studied; row order is not kept.

Column: 41598_2024_Article_68665.nxml-Table_3-Associated_nearest_genes
Genes (5): BCL3, CDH2, PAK5, PDZRN4, PRDM7
